Paper: PMC10800237
Gene lists read by software from the paper's tables and supplementary files (Rummagene). Names were converted to human gene symbols, whatever the organism studied; row order is not kept.

Column: JVIM-38-135-s003.xlsx-Recessive_Hemizygous-Gene_Names
Genes (20): ATP2B3 RSL1D1 FBLIM1 CBLN2 RTEL1 PTPRD GFER MVB12B SCNN1A HAND1 MEN1 UBE2G1 TARBP1 SRPX SCCPDH CELSR1 ZCCHC12 ALMS1 SSH1 DMD

Column: JVIM-38-135-s003.xlsx-Dominant-Gene_Names
Genes (368): DNAH1 PDCD7 ZNF213 STPG3 SEMA5B IFITM10 IPO4 PLIN1 TMEM205 ZNF174 METTL21A PRRC2B CALHM2 TNFSF13B ARHGEF10L CENPC UPP1 GRIK3 TRMT1L RPP38 GSG1 RALGAPA1 CCDC12 HRH3 MYO1F RAB32 CDO1 MORN1 GFI1B GOLGA3 G3BP1 NCF2 ANKRD13A KMT2C SAPCD1 GREB1 BIRC6 EBF3 CCDC69 PMS2 STK24 GAL TMEM59 NFASC NOC4L SOX13 PLAAT1 LEP SLC6A7 AKT1 STYXL1 IRX1 DRAXIN WIPF1 LMOD2 LIMCH1 CCDC102B ZNF746 GDF9 COL25A1 MAGOHB TACC2 SIX1 CELSR1 ITGB3BP MYBPC3 ATR PROX1 DCLK3 SLC4A4 DDX60 ADNP SPTBN5 CD2 ADSS1 SH3BP1 MIXL1 ARHGAP10 PTPRR MAPRE1 MAP7D1 CLCN6 GNPTG ROCK1 ACP1 WWC2 ACAP3 ZNF185 NUP210 XIRP1 CXXC4 TEX2 MEOX2 TM6SF1 TBC1D8 PPP1R11 BCAM DENND2D KCNK5 CASP7 GNG7 CCDC157 ERN1 TRPV6 KATNAL1 MDFI TMPRSS11D SIPA1L2 BPIFB6 RFX1 HJURP HSP90AA1 CUX1 ACTN2 VWA5B1 ATXN1 SEMA4F NCOR2 SPATA13 OGFOD3 BAG3 MAPT CARM1 DAO TELO2 ME1 MGAT5B NR3C1 SYN3 TET3 PRNP ACSBG1 FBXL13 UNC13D ARFGEF3 ST3GAL1 IRAG2 MTR LGR6 CBX6 LZTS1 THY1 SOCS5 KSR2 GALK1 DYNC1H1 RAB17 SPTBN4 SLC41A1 TTC28 ANTXRL SH3TC1 PPARGC1B CLDND2 FRAS1 SHISAL2A LAMB2 POLD3 PARM1 SMPD4 DAPK2 BOD1L1 CBS SLC22A3 SAMD15 ZBTB7C WDR36 NOM1 NCAM1 FAM135A SH2B2 ISYNA1 SPHKAP LATS2 SLC25A31 SLC7A1 IQCK LPCAT1 EVL TFAP2A MNX1 TMEM71 ARFIP1 METTL9 SARDH CEACAM19 PGLYRP3 LMF1 APC2 TGFBR2 PAK4 PNLIPRP1 SCNN1D TBC1D2 VWA7 SRGAP3 MAP3K6 FBN3 CEPT1 LEPR BCOR DEGS2 CAMK2A CPNE4 PRKCZ NOTCH4 PLCE1 CACNA2D1 NACAD SLC9B2 MBD3 SCARF2 FABP6 CCT4 ATG13 PGAP2 NRSN1 PRXL2B GLO1 EPHB2 MAFG CFAP44 DYRK1A ENO1 ERN2 PRPF8 EMID1 CUX2 FN1 ZNF367 FSTL5 RIN3 SLC26A3 ARHGEF10 CCDC85A PARVG TFR2 ABTB1 LAMB1 PTPRF PLK5 ADAMTS2 LFNG TSHZ1 FLNB KPTN RADIL PEPD KCNU1 TEX46 TCOF1 ABCF1 SAMTOR SNCAIP STX7 FES NEU2 SCFD2 AGBL2 INPP4B TTYH2 VCL SNIP1 MATN4 SLC2A1 MICALL2 FBXW5 CLSTN1 CSRNP1 SKI AMZ1 ADAP1 VAMP4 WIZ JMJD1C ATP5MC1 TGM5 ZBTB18 FBRSL1 FXR1 MGAT5 IQSEC1 A2M CCNDBP1 GIGYF1 AASDH TPST2 TTLL7 DNAH11 IGDCC4 ABTB3 TLE3 MRPS27 AIMP1 KAZALD1 GALNT10 PBX2 NCLN MED16 CDH20 ARSI DNAH8 COASY DCBLD2 SYT8 CBLN1 WDR81 TMEM219 SCN3A KEAP1 FAAP20 DEPDC5 B4GALNT2 RNF213 ZNF48 VAV2 SYNE2 SLC10A4 CDKL2 SS18L1 DLGAP2 COL14A1 SPTLC3 MIIP SPEG NR1H2 TXLNB CACNA1H TTC21A TMEM54 LRRC27 TULP2 FAT3 SECISBP2L RFFL USP36 CYTL1 IKZF1 RUNX2 ZNF513 UGT1A1 ZNF511 ADRA2B ZCCHC2 PFAS TXNDC11 TMEM123 CUBN LAPTM5 LANCL2 TMEM247 NPRL3 ITSN1 SH2D2A NKPD1 NBEA SLC37A4 SAP30L HELZ2 ZNF236 KNL1 RFX2 SON CFAP92 EIF4A3 LIMK1 TTN ADCY8

Column: JVIM-38-135-s003.xlsx-Dominant-Gene_Names_1
Genes (346): TMEM219 DEGS2 CUX2 ADRA2B BOD1L1 CDKL2 CACNA2D1 KATNAL1 VAV2 EPHB2 AGBL2 TTYH2 ADCY8 MAPT PAMR1 FSTL5 CYTL1 OGFOD3 CACNA1H TMPRSS11F POLD3 AGMO TNFRSF14 PMS2 RAB17 SH3TC1 STX7 SCN2A SIX1 SPHKAP ARHGEF10 GALK1 SLC9B2 GAL MICALL2 DCLK3 SLC6A7 MAP3K6 CCDC85A COASY EMID1 ZNF185 EVL CASP7 MTR DNAH11 CSRNP1 ASB15 HSP90AA1 G3BP1 DRAXIN KAZALD1 RER1 SLC4A4 MZF1 ME3 SLC37A4 STK24 PVR RALGAPA1 DAPK2 CELSR1 ACP1 CUBN FBRSL1 PTPRF DDX41 TM6SF1 LPCAT1 FAT3 DENND2D PTPRR PLAAT1 ACTN2 DNAH8 WDR81 THEMIS2 NCLN SH2D2A AKT1 CARM1 FBN3 AASDH TEX2 IQSEC1 PRRC2B FES GIGYF1 JMJD1C PBX2 ANKRD33B NBEA MIIP AMZ1 BCAM CBLN1 LIMK1 SHROOM3 DKK2 ATR CP CCDC69 IKZF1 TTN IRAG2 FLNB PRXL2B BAG3 GLO1 ADNP CCDC157 PDCD7 TRPV6 SLC25A31 USP36 NUP210 SRGAP3 IGDCC4 HK2 ME1 NHLRC2 ADSS1 SCFD2 CBX6 TMEM205 GDF9 GREB1 SPEG TBC1D8 SLC2A1 NOP10 FRAS1 TNFSF13B ARFIP1 FCHO2 ZNF513 GALNT10 RADIL IRX1 ZNF746 NCOR2 HELZ2 TECTB NCF2 CUX1 ATP13A4 XIRP1 UGT1A1 ZCCHC2 HRH3 CCDC102B PRPF8 CALHM2 ANKRD13A BCOR ABTB1 PLEKHN1 KSR2 VCL FAT2 LANCL2 MAP7D1 PNLIPRP1 BIRC6 RFFL ADAMTS10 KCNU1 NCAM1 KMT2C SMPD4 ADAMTS2 TFR2 SH2B2 KCTD15 PRSS22 NFASC ARHGAP10 TPST2 CDC40 LFNG CENPC KEAP1 PLCE1 TACC2 BPIFB6 TTC21A WDR36 RFX2 LRRC27 DCBLD2 DDX60 CGREF1 SS18L1 ITSN1 GRIK3 SPTLC3 SOCS5 GNPTG SYN3 STYXL1 ANKFN1 CXXC4 SPTBN4 ADGB LGR6 GFI1B INPP4B FN1 TELO2 PGAP2 RXFP1 VWA7 SLC29A4 CLCN7 TMEM247 CAMK2A KNL1 DNAH1 CCNDBP1 ITGB3BP AIMP1 FXR1 ZBTB18 RIN3 LAMB2 PLIN1 LIMCH1 CDKN2A TET3 ACSBG1 SNAPC3 TGFBR2 PPARGC1B TTLL7 GOLGA3 ARRDC3 RPS6KB2 SCNN1D WNT9B ZBTB7C FABP6 ISYNA1 NRSN1 NR3C1 ZNF213 METTL21A A2M PFAS LMF1 RUNX2 WWC2 BIRC3 FKBP6 MYO1F MORN1 SECISBP2L SLC41A1 SIPA1L2 CDH20 CCT4 SPTBN5 SNCAIP APC2 THY1 LATS2 TULP2 DAO NKPD1 LEPR CDO1 TFAP2A SLC26A3 OR13J1 ACAP3 SLC22A3 IFITM10 COL14A1 CFAP44 EIF4A3 TBC1D2 EBF3 SON MATN4 RPP38 FAM135A VAMP4 CEACAM19 TSHZ1 MED16 TMEM123 NR1H2 UNC13D LZTS1 HJURP ERN1 TMPRSS11D PRKCZ ATG13 MGAT5 MDFI TRMT1L ARFGEF3 RNF213 MGAT5B MTHFR UPP1 FBXL13 NOM1 TGM5 PEPD SHISAL2A CLSTN1 LAPTM5 CCDC12 SARDH SNIP1 PROX1 ZNF236 ENO1 VWA5B1 DEPDC5 NEU2 CD2 TLE3 NOC4L SCARF2 CEPT1 SCN3A GSG1 ABCF1 MAPRE1 RFX1 SLC10A4 MBD3 SEMA5B ZNF367 WIZ WIPF1 KCNK5 TEX46 CLCN6 LAMB1 KPTN TTC28 TRMT10C CPNE4
